Source: Rummagene, which extracts columns of genes from supplementary tables. Genes are given as human symbols even where the study used another organism, and not in the table's order.

Genes (77): SSBP2, H4C15, ANTXR2, AKR1C3, PDGFRB, RGS4, SEMA7A, SLC20A1, MYH9, ASXL1, MT1F, HMGA1, GLIPR1, EPB41L4B, PSMB9, MT1A, ABRAXAS2, HMGCR, VAMP5, TMEM68, NT5E, PPT1, FMO3, DPP8, NPIPB4, NCSTN, PIP5K1A, CTPS1, CCP110, MT2A, BST1, LMAN2, FAM3C, HPS5, RPL23A, SPDYE5, MGLL, NBPF1, COL5A2, RPS11, EMP1, ENPP2, NUSAP1, MT1B, C1QBP, TAGLN, NIPSNAP3B, FAP, BACE1, UGCG, SLCO4C1, F3, TP53I3, INTS2, COMMD6, PRNP, ACAT2, ANPEP, HCFC1R1, TRO, ZNF3, UBL5, SNRPB, SCD, DHCR24, HMGA2, ETNK2, INSYN2B, SERPINE1, MYD88, PHF10, DHCR7, GASK1B, LPXN, AGXT, TAF1, PDE1A
Column: 204_2021_3058_MOESM1_ESM.xlsx-Supplementary_Table_4-Gene
Caption: Supplementary file1 (XLSX 33 kb)

Genes (9): MT1A, MGLL, C1QBP, RPL23A, NT5E, RGS4, ANPEP, BACE1, MT1B
Column: 204_2021_Article_3058.nxml--Gene
Caption: are reversely deregulated in artemisinin B and dexrazoxane-treated cells compared to doxorubicin-treated cells (Table **5**)  Fold change of reversely deregulated genes in artemisinin B- or dexrazoxane-treated AC16 cells compared to doxorubicin-treated AC16 cellsANPEPBACE1C1QBPMGLLMT1AMT1BNT5ERGS4RPL23A

Genes (7): DVL1, CTSC, NT5E, PRNP, KLF6, PFN1, MUS81
Column: 204_2021_Article_3058.nxml--Gene_1

Genes (14): NT5E, VIM, NBN, UBE4B, RAB2A, ARAF, DLD, APP, AIFM1, PBX3, SP110, CNP, GSK3B, CBR1
Column: 204_2021_Article_3058.nxml--Gene_2

Paper: PMC8241674
